Source: Rummagene, which extracts columns of genes from supplementary tables. Genes are given as human symbols even where the study used another organism, and not in the table's order.

Genes (27): NUF2, S100B, E2F8, CCNA2, FOXD3, TIMP3, CCNB2, E2F7, EGFR, CKAP2, RAD21, CTCF, JUN, NR2F2, PCNA, MYCN, TOP2A, UBE2C, HOXC9, CDKN1C, CENPF, MCM3, EZH2, CCNB1, E2F1, TNFRSF1A, CDK4
Column: main.nxml-Table_1-Gene

Genes (15): POMC, DLK1, MKI67, STMN1, CRH, DIRAS3, RGS4, TOP2A, RGS5, PFKP, CALM2, GNAS, STC1, UCHL1, RBP1
Column: main.nxml-Table_2-Gene

Genes (16): COPA, SDHA, EPCAM, PGK1, BCL2, GPI, HLA-E, RET, PROM1, CDH1, PPIH, CEACAM5, ARF1, AIMP1, RICTOR, MAP3K4
Column: main.nxml-Table_3-Gene

Paper: PMC11742855
